Paper: PMC8759143
Source: Rummagene, which extracts columns of genes from supplementary tables. Genes are given as human symbols even where the study used another organism, and not in the table's order.

Column: advancesADV2021004859-suppl4.xlsx-U0126vscontrol-Unnamed_7
Caption: Click here for additional data file
Genes (596): TRAK2 LMNA PANK4 DOCK7 PPM1F RPL29 CTR9 PRP4K ARHGEF1 SON SETMAR ESYT2 APOE OTUD5 EIF3C SRRM1 ACIN1 CDCA8 SPTA1 POLR1A POLE RB1 RSF1 HBM RAF1 DHX38 ANKLE1 CHAMP1 ACLY TRA2A MPP1 EIF2AK1 MCM2 KEL GPHN HDGF USP24 RALY DMTN LUC7L3 NHERF1 UFD1 GAB1 EPN1 CCP110 UROD PRPF38A LEMD2 VPS13C ADD2 PPP1R7 SF3B2 EXOC1 PRKAA1 SRSF4 TRIM56 DPCD RPTOR SLC3A2 USP32 RANBP2 LMNB2 P4HB SMPD4 CD2AP USP10 TMEM245 RAB14 MIA2 LBR AKAP17A APTX WDR44 RALGAPA1 DUT NCAPD2 CTTN USP4 ARHGDIA BCCIP DENND4C HNRNPK SERINC1 NUP210 SRRM2 RRP8 LASP1 HP1BP3 EPS15 CNOT2 PARP1 PLK1 SNX2 RIOK3 SUB1 GLYR1 MKI67 USP14 NSMCE3 RPAIN ISCU HNRNPM HDGFL2 KANK2 STK10 CPEB4 NOC2L SLC4A1AP EIF4B CTPS1 PPIL4 WDR91 DNAJC9 YOD1 SPAG9 IP6K1 TXLNA STMN1 KIF23 RSL1D1 RIF1 PCNT TUBB6 DNAJC2 SCAF11 RIPOR1 SMARCA4 KATNA1 H1-3 WDR11 FTO PNPO SAFB TANK EEF1D SPTBN2 PCK2 H1-5 SLC4A1 DCAF8 ARHGEF12 MYCBP2 ARHGAP1 ARHGEF2 TMPO ZC3H18 CSRP1 GOLGA4 SLC1A5 TAOK3 LARP4B WDR7 SMARCC2 NAP1L4 PPME1 EHBP1L1 IKZF1 CALR HBE1 INTS1 NPM1 LCP1 ARCN1 DSN1 STAM AGO2 HNRNPA1 WDR43 CDK12 RAPGEF2 GPKOW SYNRG DKC1 ARAF NFX1 WRNIP1 RNPS1 PHAX CALM3 UFL1 RPL27A NEDD1 MGME1 ZC3H11A NUDC IRS2 NCOA4 CAST HMGCS1 HSP90AA1 HEMGN LIG1 UBE2O NSMCE4A EIF3M FKBP3 TBC1D24 RMDN3 ANK1 TOR1AIP2 TRMT10C EIF4G1 SYMPK LIMA1 HSPA1B CYB5B DNAJC11 USP5 NASP SLK ZNF451 ARFGAP1 CARHSP1 RBM14 CIAPIN1 SSB SEC62 AHNAK RPL12 RAD50 PNISR TLN1 HTT VCP HNRNPC FOXO4 RAPGEF6 FLOT1 HSPBP1 TUBB4B ABCF1 PPFIA1 LDB1 PRKDC HNRNPA0 MFAP1 BSDC1 UBAC1 SPTB NFIA PRDX6 CAP1 CHCHD3 DNM1L USP39 RNF20 CEBPZ ZC3H13 SNX27 EDC4 MAP3K20 H3C15 SSR3 COIL PRPF40A MAP2K4 DDX21 KIF4A SCRIB ARFGEF2 VCPIP1 SMARCAD1 UIMC1 DIDO1 HYPK MRM3 CIT PACSIN2 ZMYND8 OSBPL8 PSMD2 EPB41L2 RALGPS2 HECTD4 PAICS PHF2 SIPA1 LARP1 PPM1G ACAP2 THOC2 DNAJC8 ATAD2 RRM2 ASCC2 CACTIN TRIP10 HNRNPU VPS50 TRIM33 SEC23IP PRPF38B SLC16A1 MYH9 NAA10 LSM14A AHSP FLII MAP4 TUBGCP3 TF MICALL2 LRBA ZCCHC8 RBMX TSC22D4 SCFD1 TRIP12 CBX5 DBNL YTHDC1 HUWE1 OCIAD1 TOE1 DIAPH1 CDC37 TBC1D5 ZC3H4 TRA2B INCENP PPP6R2 EHD1 CELF1 PSIP1 CTNND1 DCK ESPN PPIE RANGAP1 FRYL INPP5D CENPF SP100 PXK RPS6KB2 PPP1R10 CCT3 ADRM1 RBM15 EI24 PELP1 DYNC1LI1 CLCC1 NKAP DHX15 KPNA2 HEBP2 DDX20 HSP90B1 THRAP3 AP4M1 TOP2A CAD BPGM CLTC HBG1 MATR3 HSPA8 NUP98 PCM1 RPS6 GOLIM4 TCEA1 PNN MAST3 STRIP1 OPTN FOXO3 ATXN2L BCL2L1 KIAA1671 HERC1 BMP2K STUB1 AIDA EIF4G2 BLVRB RPA1 ARL6IP4 RPL26 SF3B1 NELFA WDR62 FASN SESN2 BPTF CCDC9 TXNL1 PLCB3 PGRMC2 TJP2 PDAP1 TMX4 SNAP23 DDHD1 RPL30 SART1 PNPLA2 KIF11 BZW1 TARDBP LPIN2 SND1 MARK3 FANCD2 PCYT2 MCM3 RBBP5 IRF2BP2 PTPN12 ASAP1 BABAM1 HBZ COPS3 ZRANB2 FBXO30 XYLB NUMA1 RSBN1 CPNE3 POLR2C PDCD6IP H1-0 ACACA HBB HSPD1 CASP6 C1orf35 RECQL USP7 MAPRE2 GCLC DLGAP5 CTCF C2CD5 EPRS1 KHSRP PAF1 SMC3 UBR4 YBX1 TTLL12 NUP50 FKBP5 RAP1GAP ADAR FKBP15 DDI2 PCBP1 HCFC1 GTF2F1 TNS1 HBG2 NOP56 DYRK1A NARF WNK1 VPS13A SPEN TPX2 FOXK1 LMNB1 SLTM DCAF11 SAAL1 TNPO2 HNRNPA2B1 SBDS MBOAT2 FLCN GIGYF2 ILF3 PAK2 NAPG PPIG PRCC SRPK1 DDX6 BTK TUBB ATP7A TMCC2 OSBPL11 RBBP6 GAPVD1 MAP1S FHOD1 HSF1 STIM1 SLU7 LUC7L2 TBCEL PDCL NAPA PUS1 RBM25 MAGED2 CYBRD1 OTUB1 SRP72 PTK2 METTL16 MCMBP EPB41 RHEB SUPV3L1 GTF3C1 FCHO2 OGA VPS53 FNBP1L CASP3 HTATSF1 DDRGK1 SRP68 CTDP1 MICAL3 RPL19 NCAPH IQSEC1 NIPBL CDK2 GTPBP1 FANCI NEDD4L RSRC2 PA2G4 SNRNP70 PHF3 MGMT CHMP2A SRSF11 GTF3C2 PTBP1 ANKZF1 MACROH2A1 DENND4A PCIF1 STOML2 ANAPC1 TOMM22 RPS11 STX7 GPS1 BCL2L11 SMC6 CNP NCOA7 MACF1 PPP6R3 SLC7A1 BCLAF1 PML DMXL1 MTDH MRPS27 C9orf78 UBE4B SF3A3 HNRNPA3 SERBP1 PSMD3 TFAM EIF3A STAT5A GPATCH8 FASTKD5 SMC4 SRSF7 RBM39 USP15 BACH1 WTAP DNMT1 RPA2 NCAPG SRP9 DIABLO PBXIP1 ZC3HAV1 PAFAH1B1 AGFG1 WDHD1 STK26 RGCC LAMTOR1 ASPSCR1 CCDC6 ATG9A HNRNPUL1 AAK1 SPECC1 RBM8A CHMP1A ZNF638 PDS5B
